Source: Rummagene, which extracts columns of genes from supplementary tables. Genes are given as human symbols even where the study used another organism, and not in the table's order.

Genes (43): GDF15, GOLIM4, ATOSA, BID, NUPR1, FAM13B, PDK4, HILPDA, MYOD1, DENND2C, TRIM8, IRF2BPL, KDM6A, HMOX1, ID1, PRICKLE1, TAPT1, LMO4, HACL2, TRIM36, NDRG1, FHL2, TNS3, PSME4, DUSP1, BHLHE40, CEBPB, ID3, EGR1, FLRT2, TXNIP, CCN2, NECTIN3, JUNB, MED31, RGS4, FBXO33, DIPK2A, TFAP2C, PRPF40A, SOX4, IRF1, SEMA4B
Column: pgen.1003415.s012.xls-Sheet1-Unnamed_3
Caption: by DUX4 in human muscle cells, of which 39 changed in the same direction (**Table S2**)  DUX4 induced deregulated genes overlapping between C2C12 and human myoblasts.(XLS)  Click here for additional data file

Paper: PMC3616921
